Paper: PMC4791225
Source: Rummagene, which extracts columns of genes from supplementary tables. Genes are given as human symbols even where the study used another organism, and not in the table's order.

Column: oncotarget-06-43182-s008.xlsx-Sheet1-Table_S7_TaqMan_qPCR_assays
Caption: assays and primer sequences, used with TaqMan and SYBR reagents respectively, (Applied Biosystems) see **Table S7**
Genes (5): MYCN, FZD7, DKK1, RET, EGR1

Column: oncotarget-06-43182-s008.xlsx-Sheet2-Upstream_Regulator; oncotarget-06-43182-s005.xlsx-Sheet2-Upstream_Regulator
Caption: assays and primer sequences, used with TaqMan and SYBR reagents respectively, (Applied Biosystems) see **Table S7**
Genes (60): KLF2, PGR, WNT3A, HRAS, TERT, NOTCH1, TRIM24, IL1RN, NFKBIA, AGT, DMD, TGFB3, ERBB2, NEUROG1, HOXC6, SMO, CCND1, SP3, ESR2, FGFR2, POU4F1, MITF, BRD2, VEGFA, GLI1, PAX3, TP53, NKX2-3, IGF1, HIF1A, HNRNPA2B1, FGF2, INHA, IFNG, REST, CTNNB1, SP1, NR3C1, SMARCA4, HTT, KRAS, RAF1, OSM, FOS, TGFB1, IKBKB, HDAC4, ZNF217, IL1B, TNF, GDF2, BMP6, SMAD4, FGF1, IFNA2, F2, DICER1, ERG, MAPK1, EGFR

Column: oncotarget-06-43182-s008.xlsx-Sheet3-2000-2014_Ingenuity_Systems_Inc_All_rights_reserved; oncotarget-06-43182-s005.xlsx-Sheet3-2000-2014_Ingenuity_Systems_Inc_All_rights_reserved
Caption: assays and primer sequences, used with TaqMan and SYBR reagents respectively, (Applied Biosystems) see **Table S7**
Genes (968): AGRN, JAG1, COL1A1, GPR4, HOXC6, MTOR, NEDD9, MGAT3, SQSTM1, HPSE, AKT1, HOXD3, PLK4, SMURF2, PTX3, CD40, TAF4B, BRD2, STK11, S1PR2, FHL2, CSF2, CLCA2, DRD2, IL10, CCL5, GAB2, FOSL1, MST1R, JUND, PTGS1, ZBTB16, SELP, HBEGF, ZNF608, IRS1, CTNNB1, IL18, TBX2, GATA3, FRMD6, TGFBR2, PRKAG3, IL4, PSMD4, ACTN4, IL1B, CLDN2, ELK4, NRG2, SPDEF, PRKCD, GRIA1, PARP1, IL6ST, REST, IL12A, SKI, LEPR, HAS2, S1PR3, COL4A3, CCR5, FLT3LG, MAP3K3, SASH1, ARRB1, DLL3, DMD, DNMT3B, FGF7, PTHLH, ANGPT2, SOAT1, IL13, SMAD4, NMB, SMARCD3, IGF1, SERPINF1, MIF, MXD1, IHH, STAT5B, CMA1, KCNJ9, SERPINE1, BAX, MEDAG, RGS19, NRXN1, RILP, SRF, SF1, TICAM1, MAVS, TAF4, NPPB, PHF21A, LPA, NRF1, CD14, SERPINB7, DES, MEF2C, LPL, IFNAR2, MSTN, XPO1, FOXO4, CCL11, NR1I3, FKBP4, FOXL2, PTGER2, CALCA, TCF3, SOCS1, EIF2AK2, INSR, TCF4, NKX2-1, HOXA7, RAC1, SMARCA2, SH2B3, MGP, PDGFC, SOX11, GAS1, SGCB, AMOT, GH1, MYC, GLI1, IL11, APLNR, PAX3, BSCL2, TOR2A, CHD4, RBPJ, GALNS, ERBB2, MIA, TP53, PARP2, IL17A, HIF1A, GRIA2, FZD8, EPO, KIT, NTRK2, EGR3, COL7A1, COL18A1, NKX2-3, FYN, SIRT2, DTNBP1, IL2, BAG1, ARID5B, RUNX3, SPRY1, YAP1, MBP, BMPER, KDM3A, SRC, PRMT5, PTK2, EN2, CDK9, RANBP9, SMURF1, AEBP1, MAPK9, BCL6B, FADD, STAMBP, WNT3A, WWTR1, SLC8A1, MET, RHOA, USP37, PRRX1, SPTAN1, AXIN1, NEUROG3, TLR2, STAT6, TIAM1, EPHB4, ATF1, DNAH8, LTBP4, FGFR2, ISG15, RNF139, CFL1, KDM5B, PLK2, SETDB1, MAPK3, LAMB2, ITGAV, S100A8, TET2, MITF, SFRP1, DOCK8, BARX2, EED, DAB1, FOSB, SMAD6, LIN28B, F2, ISL1, PPP3CA, MYOC, CTF1, ELK1, ZNF217, STRAP, HSPD1, S100P, ACTB, MAP2K4, IRF3, SND1, RXRG, FGF10, MAPK8IP2, CBX5, SOX5, FREM2, NOTCH1, FN1, MAPT, LIPE, POU4F2, OTX2, ACACB, EDNRA, PRDM8, GPER1, NTRK1, GATA4, OSM, KLF4, COMMD1, PTH, MAPK8IP1, ADRB3, SBDS, RGS2, PRL, NCSTN, MIB1, VHL, LMO1, NRG1, JAK1, TBX5, MAP3K8, ELOVL5, FBXW7, USF2, PPARG, GFI1, PLAA, BDKRB1, TCF12, STAT3, NFKBIA, PSEN1, IFNB1, TGFBR1, CCN2, ETV1, HES1, GCG, GRM5, GJA1, IL5, CHRM1, TRADD, MBD3, RARG, NEUROG1, PRKRA, SIM1, MYOD1, VIM, ADAMTS12, HDAC5, ELK3, SP1, KRAS, IKBKG, CHRM3, SUMO3, CD3E, NOX4, PARP9, MAPK8, MECOM, UTS2R, BICC1, RARB, ACHE, CYBB, PDGFB, MAP2K7, TBXT, FOSL2, MTPN, E2F1, IRF2, IRS2, ZNF521, SMAD7, IDH2, COL9A1, INHA, MRTFA, TFEB, PLA2G6, CBX3, ALDH1A2, SREBF2, ETV5, SOCS2, EN1, UPF2, WT1, TRH, EPHB1, TLR9, CX3CL1, F7, RACGAP1, TF, IGFBP4, NR0B2, DACH1, ITGA2, BMP15, SPARC, HIC1, MMP9, LRP6, HSD11B1, IRF1, HTATIP2, FGFR1, RLIM, NPC1, ITGA5, TFAP2A, HOXC8, PRDM5, TMSB4X, CDCA7L, NME3, HIVEP2, PTGS2, SATB1, PBX1, ADRA1D, CD247, ACSL5, PIN1, PLIN5, IRF5, NOS3, EP300, LRP1, SP100, IFNA2, TGFA, RTKN, EZH2, HNF1A, VCAN, CREB1, GFAP, PRKCB, PDGFRA, S100B, LMO4, LEP, RGS3, ZBTB17, C5, CCND1, ATIC, IFNAR1, JAK2, ACTA2, RETSAT, IFRD1, CD24, CYP19A1, LPAR1, SHH, POSTN, CHI3L1, HBB, CREM, CCN5, SCT, IL1R1, RHOJ, TREM1, FOXA2, POU3F3, MDK, RETN, THRB, A2M, TIMP1, FOXO1, MEN1, CXCR4, IGFBP5, DYSF, GDF9, FOXN1, F3, FOXO3, SYVN1, WNT1, GDF5, TBK1, SERPINH1, PLAG1, HOXA5, NTRK3, PLN, TRAF6, CD5, CEBPB, PTGES, CREBBP, APOC3, NPC1L1, RCE1, PON1, ARHGDIG, ATG7, PROC, SAMSN1, CDKN3, HMOX1, SEMA7A, RAB7A, WWP1, MEF2A, PTGES3, TGFB1, HOXA9, RELN, ATP7B, PBX2, SUPT16H, SERPINB2, RBCK1, TNFSF14, IDH1, FOXC2, MMP14, BIRC5, SPP1, IL27, FASLG, KDR, NFYA, NT5E, GABPB1, DTX1, CSF3, SCAP, TCL1A, MAD1L1, FOXF1, F2R, USF1, AVP, SCIN, SMAD3, LNX2, AR, YY1, LMNB1, IFNG, TGFB3, HDAC2, MSGN1, CCN1, AGTR1, PLAU, TERT, EREG, MAPK14, ASAH1, MYCN, TWIST2, HNF1B, NLRC5, BMP4, HDAC4, PLP2, ADRA1B, CEBPA, BGN, HDAC6, PITX2, VLDLR, ADCYAP1, RBL1, HAND1, ATN1, KMT2A, LRRC8C, ARRB2, CD38, CYSLTR1, NR4A2, F10, CLASP2, APBB1, MTF1, ADAMTS5, UBE3A, NKX2-5, ZIC3, CD2, KMT2D, FANCC, DKK1, CCR1, TNFRSF1B, IFI16, ERBB4, MYD88, CAV1, PRKCE, TWIST1, PPARD, SLC18A3, PFN1, ACAT1, ELF4, STAT1, ASCL1, MPL, NFATC2, IGFBP2, CD44, BRCA1, ADIPOQ, SELPLG, TLR3, MMP2, LGALS3, NUP155, PRKCA, TNFSF10, PRNP, ONECUT1, PRKG1, ESR2, MEF2D, OXT, AQP11, PRKG2, IGF2BP1, CSF1, FGF1, S100A9, RET, GLIPR2, HNRNPA2B1, MYCT1, IRF7, SATB2, IL1A, PTPRJ, TLR5, SMAD2, LIF, ABCB4, ACVRL1, SP3, F2RL1, TYROBP, CXCL12, KLF15, ATP8A2, CDK4, WWC1, ITK, GNA12, CNR1, NGF, CR1L, EGR1, NREP, GNA15, ITGB3, TAC1, PTPRE, APOA1, VGLL3, RASA1, TNFSF11, EDN1, SOCS7, ADORA2A, HDAC1, RPSA, NGFR, NFATC1, TGM2, CYP27A1, HNF4A, ITGB6, CDKN2A, INSIG1, ERVW-1, JAK3, XDH, NOTCH4, ALB, ESR1, GNMT, HSPB2, MGAT5, BMP6, FOXC1, NFKB1, ELAVL3, EGF, INHBB, DICER1, DRD5, STAR, MAPK11, OLR1, NR3C1, LGALS1, TNFRSF1A, ADA, FSHB, BRMS1, PTEN, H2AZ1, SCUBE3, ZFP36, HOXD10, SERPINE2, GAL3ST1, HSD17B4, PRKD1, FABP4, IKZF1, PLAGL1, PSMB9, GATA1, MEMO1, HRG, MAP2K1, HOXA13, NR3C2, CTBP1, ERG, RB1, SMAD5, VIP, TFAP2C, CYP2J2, RLN2, SMAD1, EGFL7, PEA15, ICAM1, KLF2, BID, SUMO2, APC, NCAM1, PLAUR, CAT, INS, EGFR, BDNF, GPX1, AGER, NOG, TAL1, ZYX, SOD2, PTP4A3, ZNF202, CIP2A, POU3F2, SMARCB1, RELA, IL6, PCGF2, TARBP2, MYOCD, ENG, SSRP1, HAND2, IKBKB, HDGF, SREBF1, CD9, ETV4, ITGA3, FABP2, XBP1, LAMP2, RXRA, ARSA, RTN4, HLX, KITLG, OMG, NCOA6, PLG, HOXD9, OSBPL8, AGT, ID1, HNRNPAB, ADM, DGCR8, NOTCH3, PTGER1, CALR, PRDM16, WNT5A, MEOX2, SNAI2, TNFSF13B, B2M, CYLD, ETS2, ACE2, ALOX15, SPI1, KNG1, BDKRB2, NPR1, TGFB2, VTN, STAT5A, GATA2, IGF1R, NDN, MECP2, HRAS, IL1RN, HOXB4, SRY, SGCD, GLI2, BNIP3L, FAM3B, ILK, NAB2, ERBB3, SOX2, RNASE2, PRKAA2, PLAT, RUNX2, LAMC1, HDAC3, FH, TP73, CTSS, MAPK1, EPAS1, PURB, RARA, PAPPA, ADAM9, PAF1, EDN3, SPINT2, IFNK, TNC, VEGFA, IFNL1, CBX2, CYP7A1, PPP1R1B, STAT4, NPPC, TRPV4, TP63, ARNT2, NFE2L2, CD40LG, CDH1, HTT, NFIB, IL12B, E2F5, DAG1, GFRA1, POU4F1, HCRT, OGA, MAP3K1, APOE, PTPN6, ELF3, ETS1, HGF, LIMS1, HOXB8, LPIN1, PKD1, PAX6, FGF2, PGR, LDLR, NUPR1, LEF1, GDF2, ZFP57, LYN, CBX1, NKX3-1, TRDN, KCNJ5, CREB3L1, SMARCA4, NR1I2, IL3, TNFSF12, PGF, ALOX12, TRAF2, ELAVL4, DCN, FMR1, EGR2, IGF2, TNFAIP3, HSPA9, GLIS2, S100A4, APP, PMP22, PPRC1, IRAK4, KLF6, HMGA1, MYH9, HOXA10, JUNB, YY2, GLI3, INHBA, SFTPA1, PAX7, FOXA1, GDNF, ADAM12, POMC, FOS, ICMT, ACKR1, CDH11, CDKN1B, ZNF652, LYL1, FEZF2, CACNA2D1, POR, NANOG, IL15, LMNA, AHI1, TRAF7, CYP2E1, FGF8, RIGI, NPC2, BMP7, NMNAT1, NFATC3, KCNK2, IFNE, ITGB1, GSTP1, SIRT1, SOX8, TLR4, CYP51A1, FAS, CCL2, EIF2AK3, SOD1, SPRY2, YWHAQ, ACVR1, SOX10, PTPRA, GABPA, NEUROD1, MRTFB, CNTF, STING1, EBI3, RAF1, USP18, ADAM10, NR4A1, SMO, ACOX1, GRM3, PDX1, BMI1, RHO, CLDN7, ACP1, CHUK, RBM5, FBN1, MAML1, JUN, MAP3K7, NLRP12, AGO2, MAP2K6, ZMIZ1, LTBP1, ADRA1A, AHR, AKAP13, ACKR3, PLCL1, MTA1, HSPG2, KCNJ2, TSC2, MAP3K14, TRIM24, WNT10B, EVC, LHX6, GFPT1, HSF4, MED28, BMP2, TNF, SOCS3

Column: oncotarget-06-43182-s004.xlsx-Sheet1-Table_S3_ITRs_common_to_at_least_2_MYCN_overexpression_time-points
Caption: common in at least 2 time-points, form a highly connected regulatory network (Figure S5B, **Table S3**)
Genes (102): PHOX2A, NR0B2, CLOCK, RXRA, SYVN1, ELK1, MAP2K1, IL5, IGF1R, SP1, CTNNB1, FOS, KLF7, IGF2BP1, TGM2, PROP1, FOSB, RARA, EN2, LMO3, TGFB1, EWSR1, BRD4, BGN, TNF, BRD2, TRIB3, HIF1A, TP53, ATF4, SSRP1, HSPA9, TFAP2A, ANK2, SPDEF, AZGP1, POU4F1, ERBB2, SREBF2, F2, RCE1, CHD4, SMAD3, PRKCE, NR2E1, TREM1, F2RL3, EGF, SP3, LMNB1, SMAD4, PRDM5, REST, ZNF217, FOXL2, FGF1, LRRN1, FAS, NDRG2, MYC, CHI3L1, CREM, PAX6, CREB1, PTEN, AHR, HIPK2, NUPR1, FGF19, NEDD9, AR, MECP2, EN1, CD38, MAPK8, DICER1, NGF, PPARGC1B, SP6, H1-1, ESR1, H1-6, SERPIND1, COMMD1, TP63, DCN, FBN1, NTRK1, MXI1, ITGB8, GLI1, DIO3, MAL, F2R, INHA, NME1, IRS4, BDNF, TH, EPAS1, RAB7A, WNT3A

Column: oncotarget-06-43182-s007.xlsx-Sheet1-Table_S6_ITR_DE_genes_used_to_generate_predictive_gene_signatures
Caption: generated using the DE genes upon which the inhibition of this ITR was based (**Table S6**)
Genes (253): TFPI2, JAG1, CLEC2D, CITED2, COL4A5, FAAH, NRP2, HOXD4, DUSP6, QSOX1, PLA2G4A, TGFB3, PON2, PTPRK, ATP1B1, ABCA3, MPDZ, PPL, L3MBTL1, MAK, KITLG, TNNT1, HOXC5, S1PR1, STC2, ETS1, AR, HSD17B11, DECR1, MAGEB2, FOXO1, PRLR, CTSB, PTGS1, OXTR, PTPRN, PTPN5, P2RY6, ENPP2, NXPH1, PPARA, TWIST1, PDGFRB, NDRG2, FGF7, FST, BMP5, CBX6, IGFBP2, CD14, NELL2, ABCB1, SDC3, ERBB4, FOS, CHGB, SCG2, KDELR3, APOE, PDGFRA, SOS1, HBEGF, RGS3, NTRK1, SEMA3C, FUCA1, PTPN13, MYH3, CXADR, CDKN1C, PAPSS2, SNAP25, KRT18, EGFR, SYK, CDH2, RPRM, MAPT, WNT5A, RALA, IL6ST, IL4R, MBP, SLC35D3, CACNA1G, RUNX2, TCF15, KCNAB1, TNNT2, SOCS3, MGST1, RER1, NR4A3, PLAT, VEGFA, ZFP36L2, MEIS2, DLG2, BACE2, DCLK1, IGFBP5, ATP2B2, ARRB2, MET, IGFBP4, LMCD1, SELENBP1, ANKS1B, CUBN, A2M, SMPDL3A, TRIM25, MMP2, HSP90B1, ETV4, GRIA1, CPT1B, ADAMTS4, APCDD1, RASGRP2, FOXC1, GCH1, LMNA, DHRS2, JAK1, TLR2, GRB10, EGR3, KRT8, H6PD, STX3, ALDH1A2, ITGBL1, NTS, PMP22, GADD45B, CCN1, RLN2, FBLN2, MYC, SYP, HGF, IL6R, PRMT5, LZTS3, IL17RD, DSCAM, IGF2, RERG, HOXC4, HTR4, DDOST, THBS1, S100A6, CCND1, PTGER3, BCL2, EFNB2, CALB1, CASP4, CYTH3, FAM111A, CXCL12, BMP2, NDRG1, PRSS23, CNN1, TNFRSF1B, AHR, ATP2B1, RET, SOCS2, MUC1, NR2F1, INPP4B, RGS9, FADS3, MAP3K8, FEZ2, CRLF1, F12, NEDD9, PDGFA, PIK3R1, TRHDE, CLSTN2, BEX2, PROM1, TRIB2, IL7R, HSPB8, FOXO3, FBN1, LTBP1, CDH11, GCHFR, ECHDC2, PRKCZ, CALM1, PTEN, LITAF, GPR137B, CKB, EPHA1, ERBB2, CXXC5, ACVR2B, ZFP36, STC1, GABRP, GAB2, CCNA1, MX1, EMP1, EDA, ABCA1, RAB31, ECE2, HUNK, EGR1, BICD1, CCN2, IL7, NTRK3, DCN, CYP1B1, TGFA, SPRY2, ANXA1, PTGIS, FASN, PDE4B, GREM1, LUM, CTNNA2, VIM, CLYBL, VCAN, OPRM1, PTGER2, AGT, AQP1, CRABP2, SYT3, IL24, TMEM87A, MCM2, GEM, GATA4, LMO7, TERT, SPRY1, ITGA1

Column: oncotarget-06-43182-s006.xlsx-Sheet1-Table_S5_Sixty-two_ITRs_from_the_top_100_which_were_common_to_all_3_metastatic_MNA
Caption: which represent therapeutically targetable nodes. Of the top 100 ITRs per cell line 62 (**Table S5**)
Genes (40): FGF2, OSM, TGFB1, CTNNB1, HTT, GDF2, SP3, ZNF217, HIF1A, NKX2-3, BRD2, NEUROG1, ERBB2, RAF1, IL1B, DICER1, SBDS, MAPK1, KLF2, TGFB3, HNRNPA2B1, AR, TP53, HRAS, CTNNA1, AGT, JUN, NFKBIA, WNT3A, SP1, SMARCA4, IFNG, TNF, HGF, FAS, APP, NOTCH1, EGF, EGFR, F2

Column: oncotarget-06-43182-s005.xlsx-Sheet1-Table_S4_Top_100_ITRs_MNA_cell_lines_versus_SY5Y
Caption: overexpression, the MNA lines showed a high degree of overlap between the top ITRs (**Table S4**)
Genes (96): SYVN1, TP63, CIP2A, PGR, NEUROG1, TGFB2, SMO, NOTCH1, NKX2-3, GLI1, SP1, TRIM24, IFNA2, TGFB3, AGT, NFKBIA, EGF, WNT3A, ERG, HTT, IL13, NR3C1, HDAC4, PPARG, EDN1, REST, FAS, MITF, MAP2K1, AR, BMP7, IFNG, ERBB2, FN1, FOS, SPDEF, SP3, FGFR2, HIF1A, POU4F1, MYOCD, TGFB1, CCND1, CHUK, SRF, MAPK1, BRD2, LIPE, AHR, SMARCA4, TGFBR2, SBDS, F2, SMAD7, SMAD3, NGF, RAF1, TNF, EPAS1, TERT, DICER1, KLF2, ZNF217, CTNNB1, HNRNPA2B1, OSM, VEGFA, BDNF, PAX3, EGFR, FGF2, IGF1, SMAD4, IL1RN, GDF2, CEBPA, HRAS, JUN, PRL, BMP6, ESR2, ALDH1A2, KRAS, IL1B, FGF1, HOXC6, KMT2A, TP53, APP, DMD, ADCYAP1, HGF, SHH, IKBKB, INHA, POU4F2
